Paper: PMC12292138
Source: Rummagene, which extracts columns of genes from supplementary tables. Genes are given as human symbols even where the study used another organism, and not in the table's order.

Column: biomedicines-13-01624.nxml-Table_2-Atypical_Parkinsonism-Related_Pathogenic_Mutation
Genes (9): TARDBP, LRRK2, GRN, TREM2, VCP, TBK1, MAPT, CHMP2B, FUS
